Paper: PMC7746810
Gene lists read by software from the paper's tables and supplementary files (Rummagene). Names were converted to human gene symbols, whatever the organism studied; row order is not kept.

Column: fgene-11-607009.nxml--Symbol; fgene-11-607009.nxml--Ensemble_ID
Caption: = 0.746; Figures 2C,D. Each IRG’s hazard ratio (HR) and p-value is listed in **Table 2**  Survival analysis of the IRG in the prognostic signatureENSG00000102962ENSG00000106683ENSG00000114738ENSG00000137312ENSG00000167191ENSG00000174564
Genes (6): CCL22 FLOT1 GPRC5B IL20RB LIMK1 MAPKAPK3
